Source: Rummagene, which extracts columns of genes from supplementary tables. Genes are given as human symbols even where the study used another organism, and not in the table's order.

Genes (28): LDHA, DIO1, SELENOF, GPX1, SELENOW, PFKM, SELENOO, PKM, SELENOS, MSRB1, DIO3, DIO2, GPX2, SELENOK, TXNRD1, PGK2, HK1, SELENOH, TXNRD2, SELENOP, SELENOT, TXNRD3, SELENOM, GPX4, GPX3, SELENOI, SEPHS2, SELENON
Column: 40104_2024_1051_MOESM2_ESM.docx-0-Gene

Genes (6): GAPDH, SELENOS, HSPA1A, CLPP, HSPD1, GPX4
Column: 40104_2024_1051_MOESM2_ESM.docx-1-Antibody

Paper: PMC11229195
